Source: Rummagene, which extracts columns of genes from supplementary tables. Genes are given as human symbols even where the study used another organism, and not in the table's order.

Genes (9): CD209, GAPDH, TLR4, CD14, CCR6, CD83, ZBTB46, CCR7, MERTK
Column: fimmu-11-00141.nxml--Gene
Caption: the Netherlands according to the manufacturer's instructions. RT-qPCRs were performed with primers (listed in **Table 2**)  All primer and probe sequences are given from the 5′ to 3′ endsMERTKZBTB46iNOSTLR4GAPDHCD14CCR6CCR7DEC205DC-SIGNCD8328S

Paper: PMC7054383
